Gene lists read by software from the paper's tables and supplementary files (Rummagene). Names were converted to human gene symbols, whatever the organism studied; row order is not kept.

Genes (9): AXL, NOTCH3, MUC16, CA6, LAMP1, MUC1, DPEP3, HAVCR1, TACSTD2
Column: fphar-13-1093666.nxml--Targets
Caption: identified, prompting the design of novel treatments. After clinical trials, however, several ADCs in **Table 4**  Discontinued ADCs in gynecologic oncologyLAMP1CA6MUC1Cadherin-6TIM-1NOTCH3AXLDPEP3CLDN6/9EFNA-4CA125TROP2

Paper: PMC9813853
